Paper: PMC7331093 (part 3 of 3)
Gene lists read by software from the paper's tables and supplementary files (Rummagene). Names were converted to human gene symbols, whatever the organism studied; row order is not kept.

Column: NIHMS1597713-supplement-Table_S5.xlsx-TSNet-Unnamed_1
Caption: 565 proteins downregulated and 255 upregulated in ccRCC tumors relative to NATs (Figure S4B; **Table S5**)
Genes (1170): CHCHD3, NPC2, FDX2, MYO1F, TBC1D24, GPAT3, HPD, MRPL16, RBFA, MRPS25, ACO2, PTER, RGN, LYRM4, ACOT7, HBD, STING1, COX11, CAMK2G, RCSD1, SPG7, PBLD, DAO, PCCB, SFXN1, C1QB, FCER1G, MRPL21, SLC25A13, COQ3, ATP6V1H, CLSTN1, CISD1, PRDX3, GFER, PDLIM2, PGAM2, SGK2, FIS1, TMT1A, MLX, PDSS1, ACAT1, MRM1, CYP4F2, TMEM167A, ATP5PB, AGMAT, ATP6V1B1, MIOX, NDUFB11, KMO, CRYAA, KIF12, MRPL50, AK2, STOML2, NDUFA5, MRPS11, PVALB, OXA1L, GPHN, NAGLU, HSD3B7, EVA1B, FAM185A, ALDH1L1, PTRH1, ADAMTSL5, APOA2, CLEC3B, LIPT2, ISCA1, PEPD, CARS2, DHRS11, GLB1, WARS2, NDUFC1, PDHB, RCC1L, MFN2, AASS, PPP1R18, TMEM143, CLIC4, MT-CO2, EHHADH, MTARC2, C19orf12, GM2A, AFG3L2, TXN2, TIMM21, COA7, MTCH1, PKLR, NME6, SURF1, DCXR, GSDME, HINT2, MRPS14, ROMO1, TIMM50, MT-ND1, COX8A, SERPINA6, PARS2, MTMR11, MYH11, DAP3, PTPN3, TNFSF13, IGSF8, MTURN, CDHR2, LYRM9, CMTM4, NDUFAB1, MGAM, ALDH1B1, BCKDHA, AIF1, ATP5F1D, ALDH3A2, RENBP, SLC25A46, F11, AFMID, MBL2, PDZK1IP1, CLCN5, ATP5F1B, NDUFA3, MCRIP2, ISCA2, CTSS, UNG, UQCRC2, PLCL1, TUBA4A, NMNAT3, MRPS7, NDUFC2, MRPS17, FETUB, FCGR3A, IP6K1, IDNK, ALKBH7, TMEM72, MACROD1, NDUFB10, GUF1, MRPS31, PDPR, PCK1, TIMM9, SCLY, GPT, PSMB6, COX5A, OCLN, FTCD, NNT, SUGCT, NDUFB7, MRPL24, MTTP, ARMCX2, TMEM70, MRPS27, ACAD8, TTC39B, MRPL32, UQCR10, DNAJC11, ADCK1, NIT2, HACL1, SLC43A2, GTPBP10, DNAJC12, AHSG, RETSAT, COBL, NDUFA13, PPM1H, ATP6V1C1, CHCHD5, ACSM2B, CHL1, TTC38, GPD1L, HSD17B10, ACSF2, KYNU, ANKIB1, EHD3, DLG1, MAOA, ATP6V1G2, MRPL37, C11orf52, SAMHD1, MTX2, TMLHE, CPXM2, TRMT10C, EMCN, PODXL, MRPL42, SLC47A1, GAS2, OGDHL, NDUFS6, ESRP2, ACSL1, CRYBB3, BAD, ABCB10, SLC25A6, ALDH7A1, COXFA4L3, MMAB, SUCLA2, HPGD, AMPD3, ARSF, LIME1, SCO2, MARS2, ATPAF1, SLC37A4, SUCLG2, PHGDH, GSTA2, NDUFA12, PCTP, MRPS30, HIGD1A, DSC1, TSPAN33, ACOT13, PLEKHA7, APOC3, ATAD3A, CHCHD10, SLC25A35, ABCD3, MOCS1, REXO2, PSAT1, PTPRD, SLC5A2, SDHB, OXLD1, NPL, PLCD1, FGD3, PPCS, HADH, TMEM9B, DHRS1, GALT, SLC25A15, BCKDHB, FASTKD2, OSBPL8, NDUFAF5, CLEC11A, TSFM, PACSIN3, LONP1, APOC2, MRPL57, NCKAP1L, PDP1, OXNAD1, GLS, NDUFV1, MTRF1, FMO5, CHCHD2, LETM1, YARS2, F12, IQGAP2, CHCHD4, NIPSNAP1, ENO3, GATC, ANGPTL3, MRPL22, TFB2M, TXNRD2, FUNDC2, FTH1, LTBP2, TMEM11, SLC25A51, NARS2, COX4I1, SLC22A4, COA4, GADD45GIP1, RABGAP1L, FN1, RDX, PLPP3, MT-ND2, ATP5ME, MST1, SPRYD4, FMO4, BTD, TOM1L2, TOMM20, AGK, MPST, AHCY, COX19, PDF, SLC13A3, CLPTM1, IARS2, ATP5MG, ABCB7, STK17B, MRPS21, MRPL52, SMIM12, SH3GL2, CYP4A11, MICOS13, COMTD1, VEGFA, ACSM2A, NMRK1, ENPP6, ACP6, FAM162A, HAGH, MIX23, FTL, MME, SCPEP1, ATP6V0C, IGFALS, TST, DECR1, APOOL, FGL2, SMIM1, IDH2, LCAT, TINAG, RTN4IP1, ATPAF2, UQCC1, MCAT, APEH, COX18, DHODH, ABHD10, TRPV4, COL5A1, RHOT1, ACE2, NDUFB9, NDUFA6, IER3IP1, SLC4A4, ATP5MF-PTCD1, SLC6A13, SLC3A2, NDUFB8, GLRX5, DLAT, RFESD, TMEM120A, DBT, CLPP, CLEC18B, SLC25A10, MRPL10, FLT1, LYRM2, CHCHD1, COX6A1, TBC1D13, OXSM, MDH2, SDHA, GCHFR, ETFRF1, FECH, COA5, LOX, CST6, ABCB1, GLYATL1, GALK1, CCDC51, ATP5PF, MRPL19, CARD19, CHDH, DNAJC5, CYP2J2, PTGR3, OXCT1, UBA5, ANK3, HMGCL, PTPRC, ACAD11, RAB11FIP3, RPIA, UGT3A1, SLC25A11, ITIH2, LACTB, MRPL53, DHX30, TOMM70, CYB5R1, SLC22A5, GLYAT, DDI2, SDHC, CRHBP, VDAC2, PDHA1, SCRN2, FAHD1, ECM1, DHRS7B, TRAPPC6A, SMTNL2, MRPL1, CHAD, FHIT, AUH, APOA4, RNASE6, MRPL43, ROGDI, SPTA1, GLOD5, SLC2A9, POSTN, SAMM50, GLYCTK, DMGDH, CISD3, NUDT8, SLC16A7, DMAC2L, PRG4, TSTD1, ITPRID2, MMAA, CLTRN, ATP1A1, NDUFAF1, MECR, SLC17A3, NFASC, CADM4, PTPRO, ACSF3, SNTA1, MGST1, AMT, SLC25A42, ATP5PO, GATM, ETFA, TMEM141, BPHL, MTIF2, ATP5PD, TEX264, CDH1, GALNT11, ATP5IF1, FXYD2, ANK1, MRPS9, CMC1, COQ7, ATP6V1F, ABI3, TMEM177, CA1, CCT6B, TMEM65, SYNJ2BP-COX16, ALDOB, PGLYRP2, GSTM2, COQ5, MCUR1, HSDL2, SMPDL3A, SLC25A16, VDAC1, APOC1, ACSM3, ATP6V1D, GHDC, IGF1, SERPINE2, DARS2, HAAO, MRPS10, PDK2, GRHPR, ADCY9, DGLUCY, PXK, ERAL1, ETFB, FBXO7, OLFML3, GFM1, COX15, ADH6, PNPT1, PIPOX, AIFM1, AFG1L, NDUFAF7, PCK2, LOC102724023, ITPR2, ALAD, NDUFA10, PRORP, UQCRFS1, BKGD, ABCC2, DIABLO, SERAC1, SCO1, CHIT1, GATB, PRKN, SUOX, RRAS2, ANK2, OPA1, MSRA, BAIAP2, GPT2, CHCHD6, ATP6V1B2, EARS2, ACOT11, ARF6, SLC30A9, PPIF, TIMM23, TRMU, MRPL15, LARS2, CD5L, ALPL, MRPL23, GRB14, TPCN1, COQ10B, PDSS2, C1QBP, MFN1, SULT1C2, MLYCD, IMMT, MTFR1L, SLC25A26, NDUFB3, MCEE, MRPS28, CALML3, LCP2, SDSL, TIMM10B, PDLIM3, FCN3, HACL2, ADD2, MTO1, SARS2, AK3, SERPINF1, MRPL14, RBP4, EPB41L3, SLC2A5, RMND1, MRPL27, THEM4, DDX28, LMBRD1, SQOR, OSGEPL1, UGT2B7, CCDC90B, ACADS, CLYBL, GCDH, POLRMT, PC, ASPN, OGDH, FDXR, HMGCS2, ALG5, C8orf82, MPP1, DPEP1, CD4, ABHD14B, MRPL34, SFXN5, NDUFB1, PPM1K, TFB1M, PCOLCE, ECH1, GPD1, ACE, NDUFS7, COX7C, HSPE1, ARHGAP45, APOA1, SLC6A19, DOCK2, RASSF8, NUDT6, ATP23, NECTIN3, AK4, FAAH, CDH16, MTERF4, MMUT, NLRX1, MYO7A, LDHD, FHIP1A, BDH1, ALDH4A1, AOC1, CRAT, SELENOO, PALS1, CMC4, NDUFA2, CNN2, NME3, PLCD4, MYO9B, SLC5A1, ASPDH, REEP6, MRPL49, SKAP2, ACO1, MRPS18B, COX17, GGT5, MICOS10, PSMB7, RARS2, CNN1, HIBADH, ATP6V1A, MRPS2, NAT8, MRPL9, ACOX3, GLDC, PUS1, AS3MT, CA5B, NQO2, PNKD, SAT2, CPS1, MRPL18, HSCB, HBG1, PEBP4, LYRM1, PDHX, DLST, ISOC2, MIPEP, PSMB5, CRABP1, CROT, LCP1, CELF2, PPP1R16A, DHTKD1, HIBCH, PET100, LRPPRC, SLC22A2, CFD, CTSL, MRRF, SPTB, CASK, FERMT1, AGXT2, FMNL1, MRPL41, BCS1L, CELSR1, MRPS16, SULT1B1, GFM2, BLVRB, NUDT9, HOGA1, PTGDS, COX7A1, SLC7A8, SERPINE1, VWA8, PTGES2, CGNL1, PALM, FASTKD5, COX7A2L, MGME1, BCL2L13, PLS3, ATP5MK, MPC2, ACOX2, ECHDC2, NDUFV2, NDUFB6, NDUFS4, HAO2, ENDOG, TRMT61B, FBP2, ECI1, ARL2, IL16, CBR1, AMDHD1, TUBAL3, SERPING1, GALC, MRPS24, ACTR3B, SLC12A6, MYO7B, KGD4, COA6, PNPLA4, PMPCA, KHK, SLC27A2, ITIH1, PPOX, APOB, AMACR, TFAM, MRPL44, NHSL1, MRPS18A, MT-ND5, ACAD10, ATP6V1E1, COX7A2, SLIRP, PRODH2, QPRT, MISP3, GMPR, S100A4, MRPS34, PLA2G12B, MRPL39, FUOM, HSPD1, MRPL12, MRPL45, CCDC93, CENPV, TUFM, MRPS33, ACSS1, SIGIRR, AOX1, NDUFS2, MRPL33, STK10, F2, ACY1, GSTK1, CPT1A, GLUD1, FBP1, ABCC6, LYPLAL1, PCCA, SLC5A12, SERPIND1, MTRES1, ADH1C, CALB1, NDUFS1, COX6C, CS, ALDH8A1, ECI2, NDUFS8, TKFC, DMAC2, SMIM20, TIMM10, COX5B, AARS2, PPA2, SLC13A2, SIPA1L1, PRDX2, GLA, MCCC1, ME3, MTFMT, SELENBP1, HADHB, ATP6V1G1, NDUFA7, OAT, PEX26, HBA2, GTPBP6, EHD1, SLC16A4, SLCO4C1, IDH1, MRM2, SERPINF2, PTPMT1, NDUFA11, HADHA, CPT2, MTIF3, HDDC3, LIAS, RAB24, PDK3, TUB, CD14, PARD3B, VDAC3, IVD, DES, THEM6, MXRA5, VIL1, TOMM5, ETFDH, AADAT, FCGR1A, ATAD1, AGPAT5, CA2, GPNMB, MAP7D2, IYD, COQ6, AQP1, MTG2, SERPINA7, TIMMDC1, MRPL40, PHYHIPL, ACY3, SAA2-SAA4, HCLS1, ARMC1, COCH, PFKFB2, CYC1, FRMD3, GNAO1, ESPN, MRPL51, MTERF3, OMA1, COQ9, SLC2A1, F10, SERPINA5, NIT1, EPHX1, PLGRKT, FCN2, CLPX, COX20, LONP2, NDUFB4, NDUFS5, ADD1, XPNPEP2, CAT, CSDC2, KLKB1, NDUFB5, MRPL55, ATP5F1A, ANPEP, THY1, CHP1, LOC110384692, ALB, NEDD4L, PLA2G4A, MTHFS, MRPL17, IGF2BP2, COA3, BCL2L1, MRPL54, GCLC, POLDIP2, CNP, NAXE, GCSH, MRPS5, OCIAD2, TBC1D10A, NUDT19, KYAT1, SUCLG1, ACSM5, TARS2, MTX1, SLC3A1, CST3, NDUFA8, ASS1, CRYM, TXN, MRPL48, ACADM, CYP27A1, UGT2B4, ASPSCR1, KLHDC7A, DHRS4, KCNAB2, LETMD1, RMDN2, HSPA12A, COTL1, ADSS1, ACAA2, FAABTP, MRPL13, SDR39U1, MTG1, MTCH2, PHYHD1, LHPP, MSRB2, SLC5A8, ACOT8, DPYD, PGAM5, PLXNB1, PADI2, ACOT2, EPB41, COA1, SLC25A30, C1QA, ACOX1, CLPB, SLC22A8, GGACT, SLC25A20, MT3, COQ8A, SUSD2, MPP7, MT-ATP8, LACTB2, TIMM44, MIMS2, PLCXD3, BPGM, DPYS, TREH, TRIAP1, ACSS3, ADA2, APOO, SFXN2, MMP24OS, PYURF, ACAD9, ECHS1, MRPL11, GPX3, CES2, HBG2, ACOT4, ITGA4, DDC, UQCRH, SLC2A2, MTX3, DLD, RPUSD4, NDUFAF6, MAOB, MRPS26, SLC4A1, SLC7A7, CSRP1, ABCB8, NDUFAF4, METTL15, PTGR1, PCYT2, BHMT2, FMO1, CYB5R3, SARDH, C1QC, GNG7, CDHR5, ALDH6A1, WDR72, CMC2, FXN, COX6B1, YOD1, CHCHD7, AIF1L, DECR2, ACMSD, GGT1, TEFM, ECHDC1, FAM151A, ATP6V0A1, MRPL4, IMPA2, MRPS12, UQCRC1, GSTA1, GOT2, ADHFE1, HBB, CTSZ, SNCA, LLGL2, NDUFA9, SLC5A10, SORD, PTCD3, THBS1, RDH11, HDHD3, FARS2, TRUB2, PEX6, HNF4A, NDUFS3, TIMM29, NT5C3A, SLC22A6, AGT, CA3, ACADSB, MCCC2, FOLR1, NDUFAF3, CYCS, NUBPL, RAB29, UQCRB, THBS2, VARS2, PRODH, COXFA4, ME2, COMMD4, HYAL1, TRAP1, MRPS22, ATP1B1, ATP5MJ, MRPL30, EPB42, CYTH1, WWOX, NFS1, NHERF2, PECR, PNP, MT-ATP6, ASB9, SMIM24, ATP6V0D1, CTSC, GSTZ1, HSD17B8, UPB1, GK, TUBB2B, CLIC5, LIN7A, HARS2, PMPCB, THBS4, C1QTNF3, ATP5F1E, SLC25A3, MRPL3, CBR4, SRR, MAP7, PTH1R, ADI1, WDR13, SERPINA4, PAH, MRPS23, SFXN4, D2HGDH, IBA57, FABP1, XPNPEP3, MT-CO1, ARMCX1, SLC25A5, FOXRED1, SLC23A1, UQCRQ, ACAA1, ENTPD5, ATP5F1C, PXMP2, MRPS6, FASTKD4, FH, ABAT, ALDH2, MRPS35, FREM2, APOM, RIT1, MRPL28, CEBPZOS

Column: NIHMS1597713-supplement-Table_S5.xlsx-Anatomical_Region_NAT-Classification_of_72_NAT_samples_into_anatomical_region_subtypes_using_gene_signature_from_Lindgren_et_al_2017
Caption: 565 proteins downregulated and 255 upregulated in ccRCC tumors relative to NATs (Figure S4B; **Table S5**)
Genes (765): ITGB1BP1, TFAP2C, ASPG, KRT80, CCL28, LIX1, SEMA4A, QPRT, CCNP, LIPH, BMP6, TM6SF2, DNAJC12, POU2AF1, ADM2, POU3F4, ARHGAP15, ITGB2, SLPI, FCGR3A, SPON2, PRAP1, P4HA2, VNN1, GK, APOC2, MAMDC2, AZGP1, WDR72, SLC25A42, FERMT3, ESPN, CCL19, GLYAT, MYOM3, MYO7A, PARVG, CSF1R, GGT1, FGF1, NQO2, CNNM1, FUT6, TUBA4B, NEK6, NBEAL2, CLRN3, ALDH3B1, CNN1, SPAG5, PTGER3, SHBG, FCN3, RNF186, SYNGR1, ETV5, SOST, LCN12, SLC30A8, ETNK2, ALDH1L1, COL3A1, CALML3, CLEC10A, PLEK, KCNH6, NCF2, AGMAT, IL6R, USH1C, TMEM45B, CR1, RASSF7, MAL2, ENPP6, SPI1, SLC37A4, ABCA4, ANPEP, TMEM82, SLC22A7, WNT7B, CYP27B1, CNDP1, RDH5, COL14A1, HNF1A, PNMA2, ARSF, PROS1, EMB, GALNT3, UGT2B7, MS4A7, AOAH, PKLR, CYTIP, GLOD5, HAAO, AFM, UPB1, HK1, SLC36A2, GDPD3, DTX1, CORO1A, NPHS2, PXDN, PAH, EMID1, RNF157, RNF183, RDH12, WAS, A1CF, NUDT4, SLC22A6, MAF, FUT3, UBTD1, ABCC2, SLC16A5, DNASE1, CD79A, P2RX1, SLC1A1, CLDN2, HSPB6, REG1A, SULT2B1, C1orf54, SLC13A3, ACTA2, MLXIPL, FPR3, MYL3, PLCH2, SORCS2, GLB1L2, VIL1, SCCPDH, SLC17A4, UXS1, LY86, HAO2, DNAH17, PHYHIP, H1-0, LCP1, C1QA, KCNJ5, ASB15, MMP2, XYLB, CD2, CLEC18B, KLK6, DHRS4, REEP6, ASPHD1, HSPB8, APCDD1, CCNO, CYP27A1, WT1, TREH, CYBB, MYO3B, ENPP3, ENPP7, PTH1R, SLC5A10, ERMP1, ANKRD2, CPN2, LAMC2, ST3GAL4, BIN1, PRKX, PTPRC, MGST1, ABCC6, RGL1, FAM131C, CRB2, CD48, MSRA, IQSEC3, CRHBP, HSPB7, MMP11, APOH, CCL5, LGI2, TM4SF5, SLC27A2, MAPT, SLC22A12, CYP4F3, NPR3, BHMT, SLC23A3, EGF, UGT8, TTC38, HOXB6, LYPD6B, FBXO2, RHBDL1, ALDH4A1, SRPX2, SLC4A8, ESRRB, ALPL, MTTP, LSP1, BPHL, CST7, UMOD, CD3D, SLC6A12, SLC22A4, GPR137B, ARHGAP28, ABLIM3, PBLD, OLFM2, PPP1R1A, LOXL4, FGFR4, CCNJL, GSTA2, SLC22A8, TMEM106A, PLEKHG4B, CDH9, RSPO3, ACE2, CLIC5, DHDH, ACSM2A, GLTPD2, MYO7B, APLNR, NCKAP1L, ENO2, SLC6A13, PLCE1, SLC2A5, PADI2, HAVCR2, RHOF, SLC12A1, SLC2A1, POSTN, SASH3, EPHX3, NR1I3, SOSTDC1, FCAMR, ACY1, HGD, CHRNA4, RBP5, KHK, AGT, SLC13A1, RHOJ, ACOT7, DPYS, LIME1, S100A11, SIM2, SLC5A11, C4A, NHERF4, SLC22A13, BKGD, ALDOB, CCL20, NPNT, LGALS2, LGMN, DUSP9, LAPTM5, EHHADH, TAGLN, LOX, SLC26A4, COL15A1, CD1C, IRX2, IDH1, TYROBP, GSTA1, ANKS4B, LAIR1, GDA, GGH, NXPH2, PLA2G4A, MT1G, BBOX1, PODXL, G6PC1, MS4A6A, SACK1D, SLC26A1, KCNAB2, HOXB9, DPEP1, GLYATL1, SLC28A1, TSPAN18, DMKN, SCARA3, TMT1B, CD3E, ALOX5AP, MYO1F, TMEM150B, UPP2, CTXN3, CLDN19, ISYNA1, HCLS1, RENBP, CCR2, STRA6, ODAM, CSDC2, NT5E, APOM, SLC47A1, IKZF1, XPNPEP2, HS6ST1, TPBG, FMO4, PRKCQ, DDO, LDHD, ASPDH, DEGS2, CST6, H1-10, NELL1, CYP17A1, EAF2, AMN, IL13RA2, ALDH1B1, LMX1B, CD37, IRX1, TMPRSS13, GATM, ACY3, KLHL14, TRIM15, MRO, PRLR, HPD, STXBP6, SLC2A2, TINAG, FGF11, FCGBP, SFTA2, CRABP1, OTULINL, KCNJ10, SLC5A9, GALNT6, SLC14A2, ACMSD, C3, HIGD1B, B4GALNT2, CCR7, ACOX2, PIPOX, SLC7A8, TBC1D16, ADCY5, AKR1C1, SLC47A2, PFKFB3, LMTK3, SLC23A1, NTNG1, ITGAL, PDLIM2, IL1R2, CLTRN, THBS2, SELPLG, SLC14A1, CDHR5, FBXL16, HNF4G, FUT2, ACSM2B, CUBN, SVOPL, ADH6, MT1H, SLAMF7, PPL, SLC34A1, MUC15, SEMA5A, EPB41L3, PAX2, EVI2B, CIDEB, MGAM, SLC4A4, CLEC18A, GPX3, PC, HSD17B14, DOK7, TFEC, FCER1G, SLA, ATP10A, BHMT2, SLC16A9, ELF5, HS3ST1, CD1E, GRAMD1B, FXYD1, ENTPD2, SULF2, CAPS, CYP8B1, CLCNKA, KLRG2, RSKR, CD82, AIF1, NCF1, KLK7, GIPC2, FAM43A, CCDC80, PCBP3, GPM6B, ASPHD2, CYFIP2, TPD52L1, CD52, ST3GAL1, PDE1A, TMEM132E, HS6ST2, ASS1, SUSD4, CYP3A4, CADM1, OLFM1, ALDH1A3, AFAP1L2, SAMHD1, SORD, HTRA1, MT1F, VSIG8, HOXB5, NOX4, RNF212, COLEC11, RNF152, PLA2G12B, ESAM, JPT1, IGSF11, FAM241A, HCST, BCAS1, SLC7A9, ESPL1, SLIT2, DENND2A, GZMK, NHERF1, DDC, CPE, KNG1, FCGR2B, HOXB2, C1QC, DCXR, CRYM, PLA2R1, ARPC1B, IL7R, GREB1, VWA2, KL, TNNI1, CHI3L2, PTPRD, PPP1R16B, APOE, CD163, CRYAA, PRSS16, SLC25A10, COTL1, C1S, SYT7, AGXT2, CYP4A11, NPHS1, ACAA1, H2BC12, TMEM200A, JAM2, DAO, GLIS1, HECW1, SLC29A2, BCL6, IRX3, BAIAP2L2, RECQL5, PTPRO, HOXB8, WSCD1, SLC17A3, IL10RA, PRSS22, ENTPD5, PDZK1, LGR5, MIOX, MYH11, GPT, MYLK3, SPARC, TSPAN15, PNPLA3, MXRA8, RAP1GAP, KCNK5, B3GNT4, ACSF2, GPD1, UCP2, EHF, DAB2, GPBAR1, UGT2A3, PTPN7, RANBP3L, CHST13, DDN, PDZK1IP1, RASAL1, PROC, LILRB4, MRPS6, ACSM5, ACP5, TTYH3, PTPRCAP, HMOX1, NGEF, MS4A1, KLC3, SARDH, PCOLCE2, DOCK2, GGTLC2, TMEM61, CDHR2, SLCO1A2, ALDH6A1, CAPN3, C1QB, FBP1, CGREF1, FMN2, CYP4F2, C3AR1, SLC7A13, SLCO3A1, FTL, TST, MS4A4A, TMEM174, MASP1, DNMT3L, CALB1, SLC13A2, AMDHD1, NRXN2, PCK2, APBB1IP, CCL15, NAT8, ROBO3, PEPD, FAH, AOX1, SLC10A2, S100A6, CYP3A7, B3GNT3, KCP, VSIG4, ACE, PLG, HCK, CHI3L1, GJB2, ALDOC, PRODH2, HRG, GZMA, GRIA3, FTCD, SULF1, MAP7D2, TACSTD2, KYNU, VGLL1, SLC39A5, PSAT1, FRMD1, KCNMB1, VAT1L, RPRM, EHD3, SLC5A12, TTC36, ASPNAT, EYA4, SCGB2A1, EVI2A, AQP11, SLC30A2, AKR1A1, SSTR5, TFPI2, PCK1, CXCL6, OLR1, PMEPA1, DEPDC7, SLC2A9, GAL3ST3, SLC34A3, ALB, DEPDC1B, DLGAP1, GK3, EPS8L1, NPL, HOXD11, MSR1, CD27, PROZ, ST6GALNAC3, HNF4A, LTBP1, GLYCTK, FAM151A, COL1A1, TRIM10, FCGR2A, HSPA2, HHLA2, PTGDS, AMPH, AGXT, SLC6A19, CMBL, IYD, RHOBTB1, MPEG1, SLC17A1, APOC3, MNDA, S100A13, KMO, IRX6, SUSD2, IGSF6, STC2, ELFN1, LMOD1, CTSB, CCDC150, SMAGP, GJB3, MME, OIT3, SLC22A3, TYRO3, SLC7A7, FCER1A, CLU, MICAL2, CD44, COL1A2, PLAU, SUSD3, S100A4, TMEM171, TNNT2, RAC2, SLC5A2, RAB3IL1, ENPEP, TMEM72, COX6A2, FABP1, AKR7A3, ACAD11, FMO1, F11, SH3GL3, AKR1B1, ITPR3, PTGS1, NECAB2, TUBAL3, SLC4A11, SLC22A11, COL6A3, TRIM14, POU2F3, CYP2B6, TPPP3, PKP3, NFASC, SYNPO2, OXER1, NAT14, C6orf132, SEZ6L2, PLD1, PNPLA1, C1R, SLC12A3, DIO1, UGT1A9, CLEC18C, AGFG2, SERPINF2, GLTP, RNASE6, TMIGD1, DHRS4L2, KLHL21, SNX30, SLC8A1, PDPN, LRP2, ABAT, CES3

Column: NIHMS1597713-supplement-Table_S5.xlsx-DEG_ccRCC_versus_NAT_Cortex-Unnamed_1
Caption: 565 proteins downregulated and 255 upregulated in ccRCC tumors relative to NATs (Figure S4B; **Table S5**)
Genes (757): SUCLG2, NDUFA7, NNT, ACADM, NUDT6, PCCA, AMN, TPMT, SLC5A8, PAPLN, DHRS11, MRPS14, COA7, SLC7A8, DBT, MISP, NDUFB9, CKMT2, MCCC2, MRPS23, AKR1A1, ATP6V1B1, PODXL, CDH16, OGDHL, NDUFS7, MMP24OS, PDF, PCK2, NDUFB6, GIPC2, PRKCZ, CYC1, EPCAM, DSC1, ATP6V1F, AMDHD1, CXCL14, GK, GLUD1, GATM, ENOSF1, NUDT8, CALB1, LDHB, AFMID, CHCHD3, CTSA, ABAT, APOO, ABCC2, ANK2, GALM, THSD4, PDSS1, GGH, LIME1, SLIRP, TUFM, PALM, SORT1, NDUFA8, THNSL1, HACL1, MT1F, TRMT10C, SLC17A5, COX5B, PEPD, GLOD5, ACO1, WDR72, KCP, NDUFB3, SLC17A3, SLC23A1, PLA2G12B, SULT1B1, NDUFB7, NDUFA11, PECR, PXMP2, CCDC51, CRYM, PHYHD1, SUCLA2, ABHD10, SLC27A2, ASS1, SDC1, MOCS1, MT-CO1, CHCHD5, CNP, DMGDH, HSD17B8, PPIF, COCH, CTBS, COQ9, MTRES1, TFB2M, ENPP6, CTSH, ACOT4, NFASC, ATP5PD, COA6, GPAT3, DLD, IYD, PSMB5, ENPEP, COA5, ALDOB, COL4A1, MCUR1, PLA2G2A, ACMSD, MT1G, MRPL30, TIMCC, HPD, DCXR, TKFC, ACADSB, C8orf82, SLC6A19, MISP3, MT-ND2, FDX1, UQCRB, KGD4, CMBL, RMDN2, NDUFC1, DECR1, AUH, IVD, BHMT2, ATP6V1G1, GLB1, CRHBP, POLDIP2, ETFRF1, TIMM13, CMC1, SORD, PLCD4, HOGA1, RETN, PTPRO, ALDH1L1, SLCO4C1, C11orf52, OXNAD1, ACSF2, FGF1, TEFM, GGT1, SFXN5, MAOA, MRPL19, NDUFS4, SLC22A6, RENBP, ATP6V1A, STK33, CHCHD7, DAO, SH3GL2, TBC1D10A, CORO2B, GPT2, ATP6V0A1, ENPP1, CLYBL, GPT, TMEM160, PDK2, MIPEP, SDHB, PALM3, REEP6, PAH, NDUFA5, TST, NDUFS8, UQCRFS1, CPT2, INHBE, PTGDS, GSTA1, PDHB, NPC2, ATP5MG, S100A2, UGT2B7, MRPS2, SLC5A2, SCO1, SPRYD4, FERMT1, MRPL41, SLC25A3, ATP6V1E1, COX5A, NDUFB5, SUSD2, UQCRQ, COA4, NARS2, NUBPL, TREH, ACP3, SLC25A11, IDNK, MYL3, ATP5F1C, GLS, CYP4A11, CLUH, PBLD, ACSS3, CGNL1, AIFM1, TMEM143, MACROD1, HINT2, UQCRC1, FABP1, ANKS4B, CMC2, ACP6, NDUFAB1, NHERF1, DAP3, MIOX, MRPS9, PDHX, NDUFV1, UQCRH, XYLB, SLC16A7, NDUFAF1, CFD, LYPLAL1, DPEP1, BAIAP2, HIBADH, COTL1, PHGDH, HSPD1, SDHAF3, ENTPD5, MAIP1, PCYT2, SCRN2, COX4I1, NDUFA3, UQCRC2, SLC25A20, SLC3A1, SLC2A9, PPM1K, CHAD, SDC4, RASSF8, FH, ATP5F1D, FASTKD5, SDHC, NAGLU, ALDH2, EHHADH, SARDH, LYZ, GSTM3, USH1C, PARD3B, IDH1, SULT1C2, ETFB, ATP6V1H, FAM151A, PC, NEBL, CPS1, KHK, FAM185A, SAT2, MT-CO2, MRPL33, SCPEP1, MT-ND5, ACOT2, NDUFB11, RHBDD2, CRYL1, COX17, NDUFA10, NDUFAF5, SLPI, MRPS17, PHYH, CTH, PKLR, ACAA1, AKR7A3, CYP27A1, MMAA, COX6C, HSDL2, PPA2, SHMT1, CGN, MTCH2, NDUFB4, ADHFE1, MRPS24, LAD1, TUB, COX8A, PDZK1IP1, RCC1L, UGT3A1, CHL1, ADH1A, ECI1, UGT2B4, MRPS27, MRPS35, ATP5F1E, SLC25A30, PTH1R, MTX2, UPB1, PTGR3, LLGL2, AMT, AGMAT, SGK2, GDPD3, NDUFB8, ACAD10, GFM1, GSTA2, HDHD3, COXFA4, TIMM8B, CRABP1, NAPSA, XPNPEP2, SLC25A35, DGLUCY, FRAS1, DHRS4, REG1A, FMC1-LUC7L2, TMEM72, SUOX, GLRX5, CHDH, RAB25, MME, AK3, DDC, ACOT13, MTFMT, PPM1H, CLIC4, TXNRD2, AMACR, SLC2A2, TRMU, TRMT61B, COBL, MAP6, FMO1, SLC13A3, CPQ, NDUFS6, AASS, TFB1M, ATP5MJ, SLC13A2, NPL, RNASE6, OXSM, CYCS, KMO, HAO2, ATP6V1D, GAS2, HSD17B14, KCNJ15, MRPS21, SERAC1, ECHDC3, FBP1, ECHDC2, PRPH, DARS2, COQ3, QDPR, FOXRED1, MRPL1, MCAT, HADH, SLC4A4, NDUFA6, PVALB, SCD5, TINAG, LRPPRC, PEBP4, ADH1B, CALML4, DDO, EPB41L3, TMEM141, AK4, ATP5MK, BAIAP2L2, CADM4, HSD11B2, LARS2, MT2A, GLYATL1, RMND1, VWA8, NDUFA13, MYO6, CYB5A, PTGR1, COQ5, GRB14, ETFA, OAT, PRODH2, SUGCT, ECI2, MRPS12, GPX3, PDLIM2, PSAT1, STX3, GDA, BPHL, NDUFC2, RAB11FIP3, SLC8A1, NDUFA9, AK2, BCKDHB, QPRT, ATPAF2, NAT8, GLA, COX7A2L, EARS2, SPTBN2, NDUFV2, MRPS6, BBOX1, ALDH5A1, NDUFS1, SDR39U1, SLC25A13, MMUT, ALAD, FXYD2, SLC5A10, ESPN, LOC102724023, GSTK1, NDUFA2, SLC6A13, GGACT, ADH6, SLC5A1, SLC47A1, ACY1, FMO4, ANPEP, GPD1, RDX, NMNAT3, AHCY, IDH2, DLST, SLC25A4, HIBCH, BDH2, RBP4, ACE, MTIF3, RDH11, LYRM1, ECHS1, F9, PFKFB2, FHIT, PLCXD3, MICOS10, PCK1, ABHD6, RAB29, BHMT, ATP6V1G2, CUBN, PRKAR2B, SLC22A2, AGPAT3, PTPRD, GCSH, SLC22A8, SLC7A7, CCL14, COQ6, UGT1A9, RGN, GCDH, PTPMT1, GGT5, ENO3, ECH1, RIDA, SELENOO, MPC2, DECR2, GPHN, HIGD1A, NDUFB10, LHPP, ABCB8, NQO2, ASB9, GM2A, ALDH8A1, NDUFS3, CST3, UQCR10, THBS4, ACSS1, MT-ND1, MRPS28, THEM4, MCCC1, FTCD, ALDH7A1, SMPD1, CMTM4, GCAT, ALDH3A2, SLC22A11, HSPE1, CYP4F2, AFG1L, TACO1, SLC5A12, PDZK1, IQGAP2, PLGRKT, COX6A1, MRPL44, CFHR5, MT1E, GLYCTK, LETM1, MRPL32, ACAD8, SLC25A42, BCKDHA, CHP1, FGL1, GNS, RAP1GAP, ACOT11, CA4, CRYAA, ALDH4A1, MRPS22, ACAA2, SFXN2, WFDC2, GSTZ1, CAPS, AOC1, AIF1L, SLC12A6, SLC22A5, MPP7, ATP5F1A, SIAE, ACSM2B, CDHR5, PCCB, SDSL, RRAS2, NDUFS2, SLC43A2, PRORP, AQP1, FARS2, SMIM12, ACOX1, SLC12A1, ATP6V0A4, UNC5CL, MRPS18B, MRPL53, COX7A2, ADAMTSL5, NDUFB1, PDHA1, ATP6V0D1, OMA1, NDUFA12, MT1H, TTC38, HAGH, PET100, PRDX3, MCEE, ATP1A1, GLDC, PNP, SMTNL2, PLCD1, CSDC2, ANK3, COX6B1, TMEM120A, MRPS33, CROT, ACSM3, ACO2, CISD3, DMAC2, EPHX2, ADH1C, ABCD3, SLC16A4, SLC22A4, LACTB2, GPRC5C, MRPS5, CHCHD4, PAIP2B, PDSS2, PGAM2, ALDH1B1, MPST, C1orf116, ARSF, SLC25A5, PLCL1, ACADL, PIPOX, TXN2, GRHPR, SERPINA5, NDUFAF4, SMIM24, GLYAT, FBP2, ATP5PF, CLCN5, NHLRC3, MDH2, ATP6V1C1, ATP5IF1, SLC3A2, BKGD, LDHD, NIPSNAP1, CDHR2, ASPDH, ABCC6, ATP5PO, SFRP1, AADAT, ACOX2, BDH1, DPYS, CLEC18B, PLEKHA7, CRAT, UCHL1, DAB2, MRPS25, ABCB1, CST6, SLC25A10, D2HGDH, ALKBH7, ETFDH, ALDH6A1, TUBAL3, FECH, VIL1, ACSF3, ACSM2A, AOX1, ATP23, AGXT2, OGDH, ACY3, HSPA2, HMGCS2, TSPAN8, SIGIRR, HGD, ACSL1, CLDN2, COX7A1, NPNT, TMEM177, FN3K, TACSTD2, CHCHD1, ACAT1, FAHD1, DNAJC12, LRP2, TRUB2, HMGCL, MTHFS, ATPAF1, L2HGDH, HPGD, SUCLG1, GPD1L, COBLL1, CLIC5, NDUFS5, ATP1B1, FMO5, NME6, MGAM, SLC30A9, MSRA, MRPS31, GTPBP10, DHTKD1, FREM2, MTTP, UMOD, SDHA, XPNPEP3, MYO7B, COX7C, MT1B, CBR4, PLEKHA6, CD46
